Paper: PMC7265526
Gene lists read by software from the paper's tables and supplementary files (Rummagene). Names were converted to human gene symbols, whatever the organism studied; row order is not kept.

Column: 41467_2020_16571_MOESM3_ESM.xlsx-Figure_7i-Unnamed_1
Genes (6): CCL2, CCL3, CXCL10, CXCL9, IL6, TNF
